Paper: PMC13794526
Source: Rummagene, which extracts columns of genes from supplementary tables. Genes are given as human symbols even where the study used another organism, and not in the table's order.

Column: 12870_2026_9847_MOESM4_ESM.docx-9-Parameter
Genes (5): APEX1 CAT PRODH ROS1 SOD1
